Paper: PMC3812150
Source: Rummagene, which extracts columns of genes from supplementary tables. Genes are given as human symbols even where the study used another organism, and not in the table's order.

Column: pone.0079114.s002.docx-0-Symbol
Caption: 29 M2-related genes (represented by 44 probes on the array) were selected for analysis (**Table S1**)  M1- and M2-related gene expression in breast cancers with high vs. low PCNA+ TAMs. (DOCX)  Click here for additional data file
Genes (38): FCGR3A TNFAIP6 ICAM1 IL6 TLR4 GBP2 TLR2 FCGR1A CCL20 GBP4 IL12B CFB IL23A IRF1 CD86 GBP3 TNFSF10 IL1B CD69 CXCL1 PDE4B C3AR1 SOCS3 IL18 CXCL9 TNF CXCL10 GBP5 FCGR2A CCL4 APOL3 CXCL11 NOS2 IL32 IRF7 GBP1 CD80 CCL5

Column: pone.0079114.s002.docx-1-Symbol
Genes (29): GAS7 ARG1 FCER2 MMP7 ADORA3 CCL23 MSR1 LPAR6 IL10 MRC1 CCL18 IL4R MMP9 COL6A2 HS3ST1 STAB1 CD36 FN1 IL1RN MMP2 CXCR4 CD163 MRC2 CD9 CCL24 CLEC7A CCL17 TGFB1 MERTK

Column: pone.0079114.s003.docx-0-Gene
Caption: 9 M1 genes and 8 M2 genes differentially up-regulated in the recurrence free cases (**Table S2**)  Association of M1- and M2-related differential gene expression with clinical parameters in breast cancer. (DOCX)  Click here for additional data file
Genes (30): CXCL10 PDE4B GBP2 IL6 CXCL11 NOS2 FCGR1A GBP4 ICAM1 IRF7 CXCL9 CD69 TNFSF10 CD86 CXCL1 FCGR3A GBP5 CCL5 IL32 TLR2 TNF GBP1 IRF1 CD80 IL18 GBP3 TNFAIP6 IL1B FCGR2A CFB

Column: pone.0079114.s003.docx-1-Gene
Genes (13): CD36 IL4R FN1 MERTK CLEC7A CXCR4 IL1RN COL6A2 GAS7 MMP7 MMP9 MSR1 HS3ST1
